Paper: PMC5533514
Gene lists read by software from the paper's tables and supplementary files (Rummagene). Names were converted to human gene symbols, whatever the organism studied; row order is not kept.

Column: v1.xml-Table_1-Gene
Genes (10): BAP1, BRAF, CYSLTR2, EIF1AX, GNA11, GNAQ, KIT, NRAS, PLCB4, SF3B1
